Paper: PMC8686545
Source: Rummagene, which extracts columns of genes from supplementary tables. Genes are given as human symbols even where the study used another organism, and not in the table's order.

Column: 13046_2021_2210_MOESM4_ESM.xlsx-Other_vs_TNBC_Skipped_Exons-Unnamed_4
Caption: exceed that expected from their representation in the genome (Additional File 2: Supplemental Fig. **4**)  Additional file 4: Supplemental Table 6–8. Tables listing results of comparative analyses of RNA-seq data from this manuscript and data from TCGA and PMID: 28420690
Genes (434): NOVA1 NFRKB ARVCF RPS6KL1 LMO7 ETV7 SUPT20H SLC35E2B TJP1 EFCAB14 LYST LHX6 PCYT2 SEMA3F SYT7 OS9 ANKS1B COL6A3 PLSCR1 AKR1E2 GK ZC3H11A KLK5 AKAP13 FLNB ECHDC1 MBP HMBOX1 MCRIP2 PHF8 SCRIB DEF8 GDAP1L1 SERAC1 CIRBP RREB1 BCHE NECTIN4 ANK3 DRC8 TMUB2 ZDHHC11 CCDC78 ZNF521 KIAA1217 NUMA1 CLASP1 CEP164 PHACTR4 AKR1A1 PRPF40A WDFY3 SPNS3 PUM2 ANKRD36 ELMOD3 SNX22 ALDOA LRCH3 TRPC1 ARNT GRIK1 NEK3 ATL2 DHRS12 AP2A1 DMXL1 SRSF11 SPOP PLEKHN1 NEDD4L NEK1 SLC25A45 PPP4R3B BRSK2 YDJC RASSF1 INSR ZDHHC13 ACTR3B ADGRD1 ZNF410 EPB41 CCDC163 MAP3K7 DOCK6 DNAJC25 ZFP62 RAI14 FGFR1OP2 E2F6 VIT TERF1 HSD17B1 ZNF232 TMEM40 IL15 PTPRZ1 PTK2B OSBPL3 VEGFA ZNF821 ARHGAP22 TRIM46 ADNP EIF4H NF1 NRXN2 ITGB3BP ZNF573 NUMB PRR3 POLL CD47 GPR157 ABLIM3 GTF2H2C GSDMB DYSF DEDD2 RPS24 HP1BP3 HMGN1 CREM GGT6 SNX14 PROM1 CACNA1C COA1 SLMAP ASAP2 MDC1 RALGPS2 CENPE CEP250 TRMT2B ZFYVE19 PPIP5K1 TMEM143 BTN2A1 ERVMER34-1 LAS1L DMKN SYNC HMGB1 KLHL24 ELP2 HMGA1 ZNF415 NDRG2 PLAGL1 MTA1 LPIN1 ROBO1 USF2 LRRFIP2 UPF3B GYG2 LRP8 ABCC5 HDAC7 PPP6R2 MYO18A ELK1 COX20 USO1 SMC6 ARL4A ALAS1 ARHGEF12 ABCA13 TTC23 PPP3CC UBOX5 G6PC3 SPHK2 POLB PITPNM2 ZNF195 INCENP ATG16L1 ERC1 TWF1 MACF1 FNIP1 OSBPL6 TBL1X RFWD3 IL1RN SUCO WIZ TRPM2 GOLGA4 PKIG LGALS8 TARBP2 KRABD4 PRPF3 ROBO3 PCSK4 CD46 GIT2 MTSS1 IFT122 SEC31A ASXL1 CAPN10 APBB2 ZNF528 KRIT1 SEPTIN4 CR2 SDK1 THNSL2 MDM4 MYOF R3HDM1 EPB41L3 MBD1 ZDHHC24 THTPA LSM14B C1orf159 EXOC7 CD44 MYBPC1 REV3L ZNF283 GRIA2 ABCC4 CFAP44 ZNF43 PLA2G6 CUL9 APLP2 PIMREG ZNF789 BCS1L LTBP4 SYT15 SREBF1 TBC1D23 METTL26 MLF1 OGG1 NCALD PIGQ ADGRE2 ANKRD36B ZNF711 SLIT2 CES4A CSPP1 CCDC32 ST7 ANKHD1 OSBPL8 TANGO2 CPNE5 FIGNL1 DIAPH1 C21orf58 SLC29A1 ISOC2 NTRK3 HPS4 SLC25A19 KMT5C RABGAP1L PBX1 HR RNF38 SORBS1 NDUFAF7 JOSD2 PAX8 NEIL2 ACIN1 MAP3K6 NAV2 AGAP1 ANK2 NBEAL2 ANKMY1 TMEM25 ASIC3 KREMEN2 ZNF248 PI4KB RNPS1 INO80E NIN TUFT1 YIPF1 TRERF1 ZDHHC4 SPOUT1 CFAP69 FAM228B TMEM51 STOML1 GSE1 SEPTIN6 MAST2 RTN2 NF2 CC2D2A DNMT3B DTX2 SORBS2 LSR GIGYF2 ATRNL1 GOLIM4 SFXN4 PAN3 AP3B2 CERT1 MARK2 ZNF185 PTGER3 MAP4K4 BAHCC1 INTS6L EXOC1 LIMCH1 ECHDC2 KLHDC10 BAG6 OPA1 BICDL1 NPHP3 ZNF7 USP21 ENTR1 C12orf56 ZNF35 GAA SMPD4 RABL2A IL17RE RCOR3 TBC1D15 LTBP3 STX16 DENND1B DCLRE1B SEC16A VPS39 CPA5 CFAP20DC MTMR2 CAB39L KIF1A SLC26A11 NRG1 DEPDC1 ACSF2 RIF1 ACVR1C ALG2 PLCB4 HSD11B1L MAP7 KDM6A CCNP ADAM15 GABRP SNAP25 PLOD2 EDN3 INPP5J SINHCAF EPB41L1 ABCB9 TEPSIN TCF7L2 RIBC1 PRG4 PLD1 STEAP3 HYCC1 FRMD8 MTSS2 SIDT1 RBM10 FNBP1 ENTPD8 CCNL2 ERBIN HMMR CDH24 CDC14B LCORL ATAT1 CTNND1 C5orf34 SRPK2 SEZ6L2 ARFIP1 ZNF317 DYNC1I2 MAP3K9 ZCCHC7 GTF2H2 PXN TSC2 ITGA6 ZNF605 DOCK7 MST1R RBM15 ZNF182 KAT6A SCAI MELK CCDC50 ADD3 TMEM259 CA12 GRB10 RALGAPA1 KRAS NFIB XG RIPK2 THOC5 CDK20 GPATCH8 STAG2 OSBPL9 SYTL2 TRO PTBP2

Column: 13046_2021_2210_MOESM4_ESM.xlsx-NEK2-sensitive_Skipped_Exons-Unnamed_4
Genes (32): LRRFIP2 NF2 TSC2 OSBPL8 HYCC1 TJP1 SUCO SREBF1 APBB2 PRPF3 GOLIM4 FLNB MYO18A TBC1D23 DOCK7 ITGA6 DIAPH1 SLMAP SORBS1 EXOC1 DYNC1I2 ZNF195 ERBIN MAST2 DEPDC1 NIN PLOD2 RAI14 NUMB MACF1 ADD3 NAV2

Column: 13046_2021_2210_MOESM4_ESM.xlsx-Overlap_EMT-NEK2_sensitive-Unnamed_4
Genes (78): CCDC57 CTNND1 FNIP1 RALGPS2 DLG1 ROBO1 SEC31A EXOC7 CAST LSM14B ADD3 ABI1 MAP3K7 ENAH NHSL1 MYOF SMARCC2 CA12 LAS1L CSNK1G3 TTC7A ARFGAP2 USO1 NFIB FAT1 TCF7L2 MADD TPM1 HYCC1 ESYT2 WDFY3 MPRIP PDGFA CD46 APLP2 PBRM1 ST7 PPP3CB NEDD4L LRRC14 NBEAL2 KIF13A PLEKHA1 PLOD2 CD99L2 MBNL1 SLMAP ATP5F1C TBC1D23 ARHGAP17 RAB11FIP3 GSE1 NUMB SPTAN1 SNX14 PCYT2 CLSTN1 MLPH LRRFIP2 MINK1 FLNB NUMA1 SULF2 SPAG9 STX2 ZDHHC7 EXOC1 FGFR1OP2 FGFR1 TSC2 YAP1 HPS4 USP8 NFYA EVI5L PHLDB1 SLK RAI14

Column: 13046_2021_2210_MOESM3_ESM.xlsx-REGULATED_GENES-Supplemental_Table_3
Caption: NEK2 expression modulates the transcriptome of TNBC cells, we knocked down its expression in MDA-MB-2**3**  Additional file 3: Supplemental Tables 3–5. Tables listing results of RNA-seq data analysis
Genes (1654): THAP12 CXCL6 CTSV NEGR1 FHDC1 FHOD1 UBTD1 CACNG4 KDELR3 ARRDC2 TSHZ3 GPD2 SLC68A1 LMAN2L SZRD1 EPSTI1 MED11 RELB AP1AR KCNK3 MBOAT7 THG1L OTULINL SGPL1 REV3L SCG2 TOX2 OTUB1 FAM220A HHIP ALDH1A3 STK16 OIP5 PARD6A M6PR SAMD9L USP9X GYG1 BCL7B C9orf78 DCP2 OXTR KRABD5 AASDHPPT LGALS3 FAABTP MAL2 SYNC IRAK2 OSGIN1 MTUS1 HOXA7 TRPC4AP FRAT2 LRTOMT SYT7 ATOSB ADARB1 SPR MARK2 AFAP1L1 VEGFA TGFBR1 MANBAL ZFTA GMNN RFLNB RASGRF2 AQP11 ALDH4A1 EFNA1 FBXO44 ABHD5 STEAP2 KLHL29 UFC1 ABI3BP CCDC69 PDLIM4 CCDC9B PORCN ELOVL2 GABARAPL1 ZNF784 LRP8 HIRIP3 INSYN2B APLN SLC6A6 MRPS2 SERPINE1 ANTXR1 ATP8B1 DACT1 TMOD2 PPP1CC UPF3B ZFYVE1 CHST11 SERP1 COQ8A TM9SF2 NECTIN3 IER5 H2AC6 ARPC5 UIMC1 TXNIP FZD7 TRABD2A PAWR PATJ BRF2 C8orf48 CBR4 CCND1 TLR3 PHF13 MMACHC IRAK4 ZFAND4 FMNL1 CDR2 SEC61G LXN CAPN7 CXCL1 SCYL3 GALNT14 AP1S3 PAIP2 DIPK2A TBX2 ID1 PSCA MED23 XYLB KLHDC8B CYP27B1 CSNK1G3 CDK15 OCLN NDUFB2 SLC30A5 RIN1 ACTRT3 COQ3 UGGT1 TMEM106B NEDD9 MAP3K10 LIF NPM1 PSTK SNAP23 CAV1 UGP2 MICAL2 GDF15 HSD17B6 BCL2A1 PTPN22 PERP FAM110A ABHD17B ATP1B1 TMC7 ACBD5 PRLR UBE2E2 ZNF606 TNFRSF10B IL11 KIF5C HOXC13 FBXO2 HAS2 ZNF347 LEF1 RB1CC1 KCNQ5 TTC13 UBTD2 MALT1 PLAUR WNT5B CRABP2 PHLDA2 LTBP4 SH2B3 PAFAH1B2 GALNT12 TUB FAM131A TOM1L1 FRS2 SIPA1L2 SPDL1 GOLGA1 ACLY CEBPD GNE SERPINB7 CDKN1B GCLC KHDRBS3 SHC3 RPL22 ARHGEF6 UBL5 TNFSF9 USP46 STOML2 IDI1 RMND5A CDK19 F12 TMEM70 TLNRD1 MSL3 SOCS5 TEX261 SCNN1D BCL2L12 BID PAPSS2 NALF2 KIAA0232 RPRD1B IGF1R WT1 GTF3C2 RPS6KA2 BIK ICOSLG DOCK4 THY1 MSRB3 C12orf76 TNRC6B NIBAN1 NFKB2 GUCY1A2 NOA1 GDF11 SLC16A2 RIBC2 STC2 YIPF2 ISG20 IFFO2 CCDC102A CRADD SHANK1 CCNQ SPRED3 TCEANC PAPPA MVP ACOX2 ATP1B3 ARNT LAMC2 HECW2 ALDH3B1 NRIP3 CXCL12 CDH10 ROBO3 ATAD2B UBE2B HELZ2 SEC23IP CSF2 SEL1L ZNF320 SERTAD1 PLEKHB2 PAEP PKP2 APBB2 VPS36 HOXB9 STT3A REEP2 PMVK DEF6 PRCP XPOT COQ10B DCP1B SLC7A1 SFMBT1 EDN1 ATP6V1E2 TM9SF3 TACC1 SYP ATP6V1A ARHGAP31 CD46 ZEB1 LRIG1 SVIL HNRNPA0 AGPAT3 TMEM132A REEP3 FAM120C CTNNB1 TRAF1 AK4 HSPB8 PLA2G15 USP12 AMFR RETREG2 ANXA1 EFNA5 ALCAM EIF4H PBXIP1 ZNHIT3 CCL26 KLHL24 IST1 ANKRD34A TMEM200A USO1 RAB14 MAP1LC3A MICALL1 SLC35G2 HIPK2 KCTD5 PCOLCE2 ISL1 HEXIM2 KLF2 TMEM41B SLC25A17 ANXA3 HMGN2 MKLN1 ITGA4 UBE2G1 SH3BP5L LIAS MEST MPRIP SLC35E4 PDZD4 CDYL2 MAP2K1 DSP MAPK6 MAD2L1 SLC66A2 DCP1A PAQR7 STRAP PHACTR2 C14orf93 RASSF2 WDFY1 MED6 FOXL2NB TEX9 NMT2 GULP1 HRH1 INTS6L ID4 SETD3 DDHD2 TMEM263 AKNA CTDSP2 IFTAP LETM2 CARMIL1 PCDH18 RAB3D IL6 CIPC TAF1A ADAT1 FBXL4 MRTO4 PIP4P2 ZRANB1 TNRC6C INHBA FLRT2 SMPDL3A BNIP3L FN3KRP GPD1L CYP11A1 SCML2 CYB561 TEF MYD88 RBCK1 ATF7IP2 STX3 RNF14 CPEB4 MMP16 HDAC9 FZD1 UBE2D4 CDKL5 GFRA1 PPIF RAB15 XDH PTPRE STEAP3 FYN RPS27 ABHD10 NBPF9 TESK2 WASF3 SOCS6 KREMEN1 UNC119 NLRP1 CEP290 WBP1L AGBL5 MYL9 DCLK1 FBXO27 NFKBIZ CREBL2 TECPR1 TNFRSF19 VASH2 SOX12 CCDC117 SINHCAF HIF1A NEK2 RNF145 SGCB TET3 BIRC3 CXCL2 MPP3 BAHCC1 NUDT16 HDIP1 RILPL2 ARHGEF40 BRCC3 TSPYL1 TAF15 BMP2K ERICH2 FANK1 CASD1 NEMP2 RNF144B NUCLEOLIN SOD2 DHX33 MED1 RARB MTX3 NPY ARHGAP32 SKP2 SPATA4 PCDH10 MPZL3 PTX3 DIP2B ZNF18 ZDHHC21 RTN2 PREX1 KDM1A TRIB2 GAN TIMM10B CNBP L3HYPDH NUBP1 TM4SF1 ADAM8 ZCWPW1 LEO1 NAA35 PLSCR4 CEP55 ADCK2 PTPN21 STARD3NL ZNF28 INTS14 LAMA1 TGM2 CEP170 KANK2 VGF NUDT16L1 CDC34 ARHGEF12 CDKN2B PCTP AAMDC RNF122 DPP8 CBARP GOLPH3L HLA-DPA1 ABHD4 ZC2HC1A MEAK7 EMP1 ATOSA EHBP1L1 RPL9 LBH JUNB PTCD3 LTBP2 TRIM65 CENPB MFSD2A IL1R1 OAF DYRK4 SLC9A8 TIMP3 PAFAH1B1 GNAZ PDE7A WIPF1 ASF1A ANKRD44 EPHB1 PITPNB MVK FOXO4 ZNF185 ADAM10 EIF4EBP1 MAMDC4 YIPF5 ALDH7A1 BMP4 BLCAP PCBD2 DERL3 WDR37 XPO5 ITGA11 ARID3B DCAF12 SEMA3A AP3S1 CYP2R1 BRWD1 NPEPPS GLS DNA2 SHROOM2 GPR176 TMEM50B KANK1 MMP1 RRN3 DNAJB4 PLEK2 GLT8D2 P3H2 FARP1 RPL34 HOMER2 PRKAR1A VCP PLPP1 CDS1 GNG7 SULF2 DTD1 VPS4B RNF41 AMPD3 UNG PIM1 RDH10 USP43 KDM7A ARL4A COL6A3 CD82 PCYOX1L CNEP1R1 FSD1L ALDOC GTF2A1 KRT80 COL6A2 RAB2A ETV4 TBC1D13 CRBN APBB1 CDCA4 FAM222B C2CD3 ARL2BP LIMK1 SLC35A5 LYRM1 EPN2 POLR2A ANXA10 ACAA1 PROCR SPTSSA ADAMTS15 KBTBD7 MBOAT1 CEBPB STRA6 RTN4 CLDN12 NCR3LG1 LPCAT2 ZBTB10 CDCP1 STXBP1 ZNF239 GALNT6 BLTP2 SLC22A4 PDXK ERCC1 PIK3CD RBPMS2 H3C13 SUSD1 JAZF1 YIPF6 FGFRL1 TIPIN FECH ORAI3 TFE3 RHPN2 ABHD3 KLF5 PWWP2B CPED1 SLC22A31 TCEAL1 SDCCAG8 VWDE KAT2B STAC CD40 PLEKHA4 LRRC20 UBN2 SOCS3 DFFB SLC25A37 EPB41L5 SRGAP3 LRIG3 IL27RA RPS18 CSF1 XAF1 SERPINB8 GOLT1B MYO1E IVNS1ABP COX14 NTNG1 TVP23B TXNDC16 TMEM25 NETO2 CCNT2 PRDX1 PPP4R4 TACSTD2 AGFG2 RGS14 LITAF ZMYM5 EPHA4 MSX2 SLMAP LPXN PDGFA RASA2 PSIP1 FNDC3A PLD1 RASSF4 FRRS1 SPTAN1 RAB27A GALNT18 VEPH1 SATB2 H2BC5 PBX1 MEX3B GPSM3 EIF4EBP2 TSPAN2 IGFBP6 RPUSD3 NGF TES AOX1 PRDM11 POLR3G PPP1R3B UCP2 ARHGDIB SORL1 CCM2 VAMP2 MANBA RING1 THBS2 TRAF5 NLRP3 FGF1 PHLDA1 LDAH TUBD1 RNF185 CRKL PKDCC ACTBL2 TBC1D4 ANGPTL4 PIK3C2A ANKRD33B KCTD2 DHODH ANKMY2 MAGI3 ATL1 AASDH PER3 RPS12 ZNF83 RAP1GAP2 PEAR1 COL16A1 ADTRP B4GALT4 TUSC2 NABP1 IRS2 FLVCR1 SNTB2 CKS2 TCF7 MKRN2 AMMECR1L BATF3 PSKH1 DTNB MFAP3 MINDY2 RPGR ZFP69B HNRNPR KCNG1 HK2 VGLL4 EFNB2 PDE4A RLIM FAM13B KITLG PIK3C2B EYA2 EGLN3 ATP7A MEX3A NPAS2 UST MX1 MAP4K5 CBLB GPRC5A PSME4 FIGN JKAMP ZNF354A RHEBL1 AMMECR1 GID4 FRAS1 DAAM1 FGFBP1 SYNE2 TACC2 HOMEZ RAPGEF1 FOXD1 RNF157 CDH6 ABCC5 PRICKLE1 ZSWIM4 FNBP1 ARL6IP1 MKNK2 EFR3A ZEB2 TTC29 CDC25B RBMS3 RAB28 ATP6V1B2 SLC16A14 S100A10 FAM117A NUP58 KCTD12 MSI2 FIBCD1 GNPTAB BAIAP3 ABCA5 VDR ENY2 CHGB DNMT3B CAMK2N1 FGD4 ATF3 TTLL7 DHFR ST6GAL1 CCNE1 PIGW FSCN1 SEMA6C TMEM158 MAPKBP1 DENND2A THSD4 MAP3K2 IL6ST IRF2BPL BRD8 DUSP3 WNK4 ERI1 MRS2 CDH2 GRAMD4 PLPP3 RNF141 MED28 TBPL1 CASZ1 HSD17B8 SCNN1A DOLK MOAP1 LOX TTC3 NTN4 HSD3B7 CNNM4 TMSB4X RAMAC FBXL17 TTC21B HSPA1B PGAP4 CD163L1 GPR87 ELK3 FBXO6 NFE2L3 KRT34 DUSP10 ZNF805 NAA25 PBDC1 CNOT6L PDCL ABCB10 MAPK14 LMO4 CCRL2 NIBAN2 NOG HARS2 FHL1 NTN1 LYAR MAGED2 RAB39A PKP3 CXCL8 PELI1 WSCD1 HSP90AA1 HDLBP ADAMTS6 REST SNIP1 CPEB2 FOXC1 C14orf132 CD274 ATXN10 SLC27A1 FAM107B MAN1A2 NALF1 RRBP1 HEATR6 IL1A ZBTB26 DUSP5 BCL2L11 FEZ2 REPIN1 HBEGF RBPJ MFHAS1 ZNF468 FOXC2 CDCA7 MAP4K4 RPA1 SLC12A2 HIP1 MID1 HPSE ZER1 PLEKHG4 RRAS2 SIM2 DGAT2 ABLIM3 IL12A H2BC11 PTGFR ROBO4 DAPK1 RETREG3 BEND4 PTCH1 F3 DOCK10 ESCO1 CCN2 BAG2 ESM1 PROM2 SLC7A6 CCDC80 HABP4 KIAA1549L SLC2A12 TSPAN13 ITPKA TOB1 NAB2 TLE4 CDC42 ZCCHC9 IDH1 EDNRA RBM43 JAM2 RDX OSBPL1A TMEM198 ING3 TMEFF2 AUNIP CCSAP REEP5 FKRP MFN1 DRAP1 UBE2D1 CSPG4 SPRY4 ZIC2 LYSET MAP2K6 SNX33 GOLGB1 CLGN ZNF488 AKTIP NUBPL CXXC5 CMKLR2 SETD7 KCNC4 AOC2 SNX1 PLPP4 SIRT1 ARL5B ZNF845 MME BTN3A2 DHX32 LYPD1 SFMBT2 NDFIP1 TMEM126A GCLM CCDC15 NFKBIE ZC3H12C C11orf87 WWOX FILIP1L ADGRG6 CLPX GID8 BCL9L COL9A3 CERS4 GSE1 VCF2 PIGF DPY19L3 CTH CFAP20DC CCDC85A TMEM154 DAPK2 BET1 SMAD6 SYTL3 VGLL3 FAR1 CCNA1 SDC4 SNRNP25 IL1B SLC29A1 MYLK GALNT7 KLF13 SPOCD1 GPR137C KRT7 BPHL POLE3 CASP4 ROM1 PRUNE1 ADIPOR1 CKAP2L TAF1 DSG2 SFXN5 RELN FAM216A G3BP2 GK PLEKHA1 SH3RF3 IFI44 BUB1 DAB2IP NAV2 PDRG1 CATSPERQ TMEM164 CD59 VASN PHTF2 ZNF554 YRDC CERK SLC47A1 MMP24 NLGN2 NACC2 LGALS8 DMKN MGARP HINT3 JUN FGF2 PITX1 ITPKB TMEM230 PNPLA4 CEMIP BRME1 TFAP2C VWA1 LRRC40 SPINK6 RGS20 UHMK1 SEC24C ITGAE IKZF4 GRPR MIA2 FOXA1 TMEM156 ANKRD11 STK38 DLX4 BCL7A HSPA1A ZDHHC13 COL6A1 HEXIM1 RBFOX2 SLC30A6 SPRYD7 CYB5D2 STX1A SYT14 COA1 THOC6 PRKAG1 PGM2L1 APAF1 CYP4V2 DDX52 EEPD1 EID2 C11orf91 PUM2 COL5A3 ZNF611 TLN2 PXYLP1 ATXN1 PPP5C GFPT2 TRNP1 MBIP BRI3BP ADGRL1 BNC2 CTSH CDC42EP2 SLC67A1 NAV3 SACK1H CYB5R3 CCBE1 PEX2 COXFA4 PPA1 S100A4 WWTR1 KRT81 CDC50A CREB5 CDO1 HMCN1 ULBP1 LAMTOR5 CMTM6 DAG1 KCTD21 RPL7 ATP1A1 HOXC8 CDV3 NDRG4 TYRO3 MCFD2 ABHD11 RNF38 PPP4R3A SECISBP2L TMEM98 IL7R CRYL1 FAM43A SLC71A1 CCDC78 SDCBP SERPINA1 CCL5 HS3ST3A1 DENND5B GOLM2 EIF2AK3 RFTN1 SHISAL1 TRIM8 FBXO8 AGL CCDC82 SAMD1 MIER1 LHFPL2 LLGL2 RAB5B CNRIP1 F2RL2 TOM1L2 SLC35G1 ZNF609 AVPI1 MYORG SQSTM1 ACSL3 CLDN1 NCKAP1 DCXR PPME1 MPP4 DCLK2 FCMR FBLIM1 FOXL1 COL27A1 TRAPPC8 AP1B1 TBC1D12 TCP11L2 NCOA3 MED13L ZFX PALM3 RIT1 KBTBD4 UAP1 PTPRM PCOLCE SACK1A TRIM2 WNT3 BMPR1A SLC2A3 RARG ENTPD5 CHCHD2 PLCB4 RASGRF1 CIAPIN1 LUZP1 AMOTL1 CXCL3 INTS15 UBR3 PITHD1 FOXG1 FAM167A LRP12 SKP1 FMNL3 DLG3 ABCC2 RASA3 USP47 GSTM4 IRX4 SRPK2 H3C6 PLAC8 CNST MGLL FOSL1 SMTN SLC25A26 KRCC1 ISYNA1 SET SFRP1 ACADSB ADIPOR2 CYB5R4 PLA2G4A GM2A RPS14 MAPK13 RINT1 CYCS ADAM11 ASPHD2 PPP1R2 F2R LHX2 RNF19A RABGAP1L MORF4L1 ARIH1 ESRRA RBM7 MPDU1 PDSS1 NUP133 TYW1B CEP76 CDC14B CHST2 MYBL1 GLI2 TAF5 SDHA JPH2 PTGES FAM114A1 BLOC1S2 MZT1 PPP2R2B DSTN KCNH1 MYO9B BAK1 BEX2 FXYD5 SPATA2 ZC3H7B SNX12 PCK2 CHST7 IL15 SCAMP5 SNAI2 SLC30A9 GALNT16 ZNF292 ATP5MJ H1-2 MAFF GAS2L1 LHFPL6 GMPR ITGB8 GLTP ECSCR TNFAIP3 IFI44L GDPD3 SH2D5 PDE7B SIPA1L3 BMAL1 NSRP1 EGR1 CITED2 EPS8 TMEM145 ACVR1 PRDM8 PBX3 DTWD2 ADAMTS1 SLC39A7 BHLHE41 CD83 IER3 ENC1 HSPA4 IL13RA2 STRN SSX2IP ADRB2 CDKN2AIP TAGLN ARHGAP22 MSRA HIBCH ERFE ETV1 SNX29 ZNF267 CALB2 RTF1 DMTN FBXW7 EDEM1 STC1 TSPAN4 B4GALT6 NEURL1B SENP8 MID2 MYL12B SCML1 MTMR9 BACH1 NR2F1 KLHL8 VAT1L SWT1 RAD54L2 SNCA LACC1 MAPK1 SERPINB2 MIF4GD KLF11 STRBP ADGRL2 MYH15 CORO2B PER2 CD58 TRAFD1 PIP4K2C CALM3 CCDC167 PTK7 GHDC CMTR2 PIK3AP1 ID3 TMEM217 ERGIC2 ZYG11B CEBPZ PAK2 RGMB DYNLL2 SERINC5 ZNF462 STXBP3 ITCH SUGT1 AIDA NBPF3 ZNF710 NEK7 FCRLB NAPB QKI NPRL2 CPLX1 ATG5 C1orf216 NCSTN SCMH1 HHEX ABCC3 ODAD2 BTBD3 E2F3 CCDC92 LSM2 C2CD2 AFF3 CLASP2 EPS8L1 HMOX1 MX2 IRAK1 ACTC1 TFAM DNAJC10 GATAD1 BAMBI TFAP4 SMIM14 MAP3K8 RNASEL F2RL1 MYO6 PRDX6 RAB40B HS6ST1 HNRNPA2B1 NID2 FAM3C ANTXR2 ALKBH8 HSPA2 RHBDL3 ITGA2 MXI1 SLC35D4 STARD8 ACBD7 C9orf40 FBXL5 CD44 MCIDAS FAM199X LAPTM4B FHIP2A TRPV2 TIMM29 SLC43A1 ANAPC16 GPBP1L1 CPA4 ZNF697 LRRCC1 HSPH1 MSMO1 ARHGEF9 STUB1 HEBP2 FGF5 ATP10D FHOD3 HS1BP3 C3 PIGB PCGF3 CDH11 CMTM4 ZBTB5 ZNF160 NCEH1 IL32 PRELID2 SNF8 PXDN DLX1 ZNF37A KCNH3 SHOC2 RGS2 SIRPB1 PEAK1 ANPEP AREG POFUT3 POLR2G PSG4 ANKS6 SIK1 FDX1 TET1 CCDC71L CNOT9 SP110 ID2 GSKIP NT5E ARID5A MAN2B2 GCAT PPP1R15A STEAP1 FAM135A PINLYP MBOAT2 PLA2G12A PFAS TMEM87B C5 RPL39 CEMIP2 CARNMT1 SLC31A1 GBP1 RAB3B ARL14 TSPAN33 SLC9A5 CDKN1A TMTC4 YPEL3 EIF4G2 IL24 TGFBR3 STK35 FLT1 CYRIA OCEL1 RUMY2 UBE2S GDAP1 IDH3A MMP19 CDK2AP1 MIS18A HMGB1 PPP4R2 WEE1 RPLP1 ARMH3 HKDC1 MARCHF4 MAMLD1 AKR1A1 OSBPL10 SLC20A1 NTM TSPAN15 PLEKHG2 ANP32B DDIT4 KATNBL1 KCTD17 SEC23A SPEG GPCPD1 SCD PLAU ANKEF1 H1-10 TTC28 COBLL1 AKR1B1 ZDHHC20 TIPE1 PARD6B COL13A1 ZCCHC2 GPAT3 CYSTM1 SLC25A30 FUBP1 HSF2BP NPTX2 ZC3H6 PRKCE MTSS1 SMPD3 DNAJC6 MAST4 IL15RA NIPSNAP1 CCDC91 TPST1 PI16 COL4A6 AGPS AP4M1 KLHDC7B IL4R PDXDC1 WNT10B DUSP6 MYC CREBRF HIC2 EPHB2 G0S2 JPT1 IKZF2

Column: 13046_2021_2210_MOESM3_ESM.xlsx-REGULATED_PATTERNS-EXONS-Unnamed_1
Caption: NEK2 expression modulates the transcriptome of TNBC cells, we knocked down its expression in MDA-MB-2**3**  Additional file 3: Supplemental Tables 3–5. Tables listing results of RNA-seq data analysis
Genes (1009): THEM4 NT5C2 BRIP1 ZFHX4 MRPL10 FXR1 PROSER2 SPTAN1 GXYLT1 CDC123 AP1S2 ATP11C CINP PTK2 RANBP17 MED7 MYC ZNF195 MYO10 RPAIN ATP5F1C SMC4 WAC WDFY1 RAI14 NF1 TBC1D1 CNIH3 USP33 PTPA GNPDA1 CBX6 ZNF326 BRD8 FAHD2A PDS5A CENPV MTERF1 HYCC2 UNKL UBE2B FXYD5 SMC2 STRN3 SERPINB2 INPP5B NF2 FAM13A BBOF1 MYL6 KTN1 ASPH PLOD3 EPB41L2 ZNF267 BCS1L SLC6A6 OSGEP SEPTIN6 MTIF3 LIMCH1 RBM15 NCBP3 HNRNPA2B1 FERMT2 UNK BCAP31 CAMK2G ZBTB26 CALM3 PRKAR1A FEZ2 HNRNPDL SERPINE1 BCAS3 MRPS2 MED14 SEC13 EDN1 ITGA3 ZCCHC8 B4GALT2 PCDH1 POMT1 FTSJ3 TASOR RPN2 GPALPP1 DDX55 MYD88 STARD9 S100A16 PLEKHG4B NADK DNMT3B EIF2B5 ARID5B MEX3C DGKE SLC30A9 KIF16B HTATIP2 UBE2S AP1G2 BZW1 NUCLEOLIN ANKRD11 MKNK2 GK5 LAMP2 TMEM156 LIMA1 NADK2 ARAP3 KRIT1 NEK1 CLOCK DCBLD2 PBRM1 GPR4 EWSR1 STX2 TMEM242 VPS13C CCDC85C SP100 NFE2L2 TUBB6 CHCHD7 STK38 OFD1 CCDC88A CAMTA1 ADD3 ZNF480 TMUB2 ANXA1 SORBS1 COA6 GNB1 GART AGL KLC2 PRPF3 MOCOS COA3 DGLUCY NONO LRRFIP1 MFSD8 ZCCHC2 FUBP1 NIPA1 RIC8B SYNE2 SREK1 SNRPD2 ZNF740 SEMA6B ZHX3 CHCHD3 RNPS1 RPL14 MYO9A MLLT10 TMED2 NHSL1 AKAP8 CPSF6 DNAJC9 COL16A1 EPB41L5 CCNL2 MRPS27 SCNN1D UQCRB CEP295 MLST8 KIAA0930 MSH2 ALDOA CAMK2N2 CNNM2 ADGRG6 CD44 UBAP2L GSPT1 ARHGAP11A SUB1 NDEL1 FBXW2 NUP62CL F3 TADA3 AHI1 AP3M2 MRPL55 SACS ANKRD26 ECT2 HMGB2 SERP1 METTL2B DNER ZFP30 LIMK2 AKNA KPNB1 ITGB4 NOP58 SLC29A1 TAF8 ATP2A2 HDAC9 ADAMTS1 PLEKHB2 VIPAS39 BTN2A1 STK25 RBCK1 NISCH ARL4A KIF13A ZNF106 FAR1 RPRD1A PER2 TEX261 ADAM22 CDCA7 PCGF3 SAFB2 ORC6 REPS1 NOL8 MYOF PRPF4 YWHAE CLK4 CRCP JADE3 RAC1 CTSZ RELA PLEKHA1 SUFU DNAJC10 NAE1 ATXN7L3 PGM3 HDAC3 MAZ FNBP1L IFT43 ST6GALNAC6 NRP2 SGSM2 RHEBL1 ELL2 CNPPD1 CCNB1IP1 DOCK9 SERPINA1 B3GALNT2 THOC2 TSPAN1 INHBA RBMS3 CDK6 PPM1G AP2M1 CHFR PDLIM7 WRAP53 TRAF2 SEPTIN11 INA DDX60L SH3RF2 PSG4 GNPTG DCAF11 PPWD1 KCTD1 CCSER2 ZMYM1 KPTN TNIP1 NUDT16 MAST2 BNIP2 IL4R LIF ZFR SLIT2 PPIP5K2 KLF4 SLC35G1 HACE1 EIF1 ZDHHC8 ARFIP1 RRBP1 CDS2 MARK3 RNH1 STK16 CENPE CD164 SPATA6 NFYC NECTIN1 PSMB10 DEPDC1 TUBD1 NXPE3 PDXDC1 IDUA MYO19 SLMAP LINS1 SYTL2 RARS1 DHX16 MAP2K7 EGFR PDHA1 ARHGEF1 FANCA NBEA PBX2 MEIS2 RPUSD3 TJP1 MECR SET GPS1 DPY19L3 CCDC59 EIF4H RFXANK HPCAL1 SYNPO AGBL5 RBFOX2 POLR1B SSR4 OAZ1 RPL26L1 SPR OGFR RFC5 CSNK1E MADD PTPRM MRPL11 TADA2A UACA ALCAM FPGS EMC10 SLC3A2 SMPD4 MLF1 RPS20 PTK7 NCOA4 CAST SP2 ANAPC4 ESYT2 DCLRE1C CAPRIN1 CADM1 DDX31 COL12A1 ITGA6 CPAP ALS2CL GCLC EPHA2 PDGFRB IFT25 MAPKAP1 NEXN NSD2 EVI5 MGME1 KIF1B HERC4 STAT6 DYRK1B METTL5 ZBTB38 PIK3CD TCP1 SDF4 ATXN7 OSBP2 ADAM11 TFRC CSNK1G3 EPB41L1 WDR74 SOS2 ANKLE2 GPRASP3 COL13A1 UBE4B TMEM185B HNRNPA1L2 PER3 RPS6KL1 LRRFIP2 DMC1 NEDD4L AP5Z1 LCORL GNL3 ANKRD1 DCAF6 ZFC3H1 TRIT1 LRRK1 FSD1L MFSD11 FLNB SCAF11 RPL23A LRP11 SH3PXD2A SH3GLB2 NOP9 SYNJ1 PHTF1 TOM1L1 CDV3 UBE2D4 GSS RAD1 VPS25 MAP4 TENM3 ERCC1 ASPM TPM1 RAD51B RO60 OXSR1 DST ARID1B PDSS1 DKK3 MEAK7 FN1 POLR1D PATJ KLF3 ZCCHC14 TOMM20 PHTF2 MPRIP PICALM CCT5 MEAF6 XRCC6 N4BP2 ACOT7 OGDH CAP2 UFM1 GNE SLC31A1 TNNT1 FKBP14 PGAP6 TXNDC16 HELQ LDHA ZNF274 LTBP3 TGIF1 EDEM1 PIK3C2A PDP1 PLEKHG3 PPIA METTL17 TXNL4B DOCK6 NECTIN2 RTN4 SERPINH1 ODF2 CLSTN1 DOCK7 SVIP GUK1 CMTR2 SLC38A2 MRPS34 DYNC1I2 CD58 ANGEL2 PCED1A REPIN1 GDF11 PAWR MFAP2 SRSF11 MEF2D ANPEP RBIS LONP2 MYL6B PDCD2 ACLY IL1RAP WASF3 DSN1 RPL15 UBA3 HOXC8 EML4 TMEM222 UBE2I PMPCB ANXA11 PLPP5 FKBP9 HOXA5 CCDC50 LRRC41 HMGN1 DTNB TARS1 APBB2 DHX8 LAMA1 MTF2 GAD1 PRICKLE1 ZMYND8 STOML2 ARFGEF1 PLAT LPCAT4 AP3M1 MFGE8 OSBPL8 CHMP2A ZFAND6 SIK2 HMGXB3 DUS3L GABPA DVL2 CLK3 UGGT2 CFLAR OCRL CHRAC1 NCOA7 SIK3 DAP3 SEPTIN10 MITF CUL4B RPAP2 AGO3 VPS13B BAZ2A SLC9B2 ZFAND1 CNOT9 EVC CD63 MSI2 TFAP2C HSP90AA1 SPDL1 MPZL1 ITPR3 FNBP1 TPM4 SNRPG CCRL2 PLOD2 MIA3 UPF3B RIF1 LYPD1 BTAF1 HEBP2 GMPR2 HMGA2 DIAPH1 RPL26 RAB11FIP3 SRRM3 BCKDK STK11IP TRIM5 FKTN TFIP11 RPGRIP1L SELENOS TINAGL1 TBC1D31 GPATCH2L ADAMTS6 STARD4 TRIB3 ACTN4 CTSC UBE2D3 ZDHHC17 TBC1D16 MAP9 PSIP1 POFUT2 EEF1D PPP2R1B CSDE1 LRRC8E RNF14 GMNN PRMT2 INO80E ELP5 DSEL PAICS HDGF BICD2 PNPLA6 ERCC6L2 MPDU1 LAS1L OSBPL1A SHFL EIF2S3 BUB3 ZCWPW1 BCL2L11 CDC14B CASP8 CCNH DAZAP1 CACHD1 NAV3 CLMP PTCD3 SYNJ2 CXXC5 NPM1 PDE4DIP ARPC2 LRP10 SLC12A6 METTL26 CNRIP1 KITLG AAK1 RPS6KB2 ELOC SLC25A23 WDFY3 CDC42 ZFAND4 TAF6 PFN2 TMEM181 TIAL1 SPG7 RAPGEF2 PDLIM5 ANAPC13 AK3 VEGFA SPTLC2 NBEAL1 APOL2 SIPA1 EXOC2 CAMKK2 EZH2 TRAPPC10 ETNK1 PLXNB2 PRORP MOSPD1 KIF5C CDC42SE1 AGPS NAPG FIGNL1 XPA SCAF4 RANBP1 GID8 HYCC1 MACF1 RRP7A RIN1 ANTXR1 SPEG CCDC57 MBNL1 ZNF234 ASAH1 MRTFA SREBF2 SQSTM1 TRNT1 DEF8 CARD8 PPIP5K1 PLEKHG4 MSL3 GMPPA VRK2 EPB41 YAE1 SOD2 SSB POLD2 PML MAPK9 HMGB1 TAF1C ZNF638 NPR1 RNF13 B4GALT7 HDAC8 STIL SPRY2 FYN TUBB GFM2 OSBPL6 ANKS1A YPEL5 ANKRA2 PLEC RND3 PIP5K1A INTS14 TOR1B EBAG9 ADAMTS2 WDHD1 SLC38A6 UAP1 NUMA1 ZNF446 SPAG9 HELLS NUMB EIF5 CD46 HNRNPH1 NAF1 RGMB PAK1 AHCY PNRC1 MTCL1 PEX13 RRAS2 PSTK TBC1D23 NBPF3 SS18L1 IVNS1ABP OSMR LARS1 ERBIN SLX9 SEC24A GPAA1 COPB2 MORF4L2 ZCCHC9 CELF1 NAV2 TBC1D7 D2HGDH TRAPPC13 SH3KBP1 THG1L PRDX1 RAPH1 SUCO PLK2 PBX3 NAP1L1 E2F4 MSRB3 TEAD1 MPHOSPH10 CSPP1 PPP3CB SYNRG ZDHHC4 RNF139 DENND5B POMGNT1 ENAH ISG20L2 ACAA1 TLE1 PI4KB SEC22C VAPA HHIP TINF2 WDR20 CENPT CWC25 ABI1 PPP1R8 PRKCSH ATG16L1 CD47 JKAMP SEC24C YEATS2 HDAC2 RAB12 NIN GOLIM4 PSMD2 KLHDC3 POLE RPS6KA3 TUFT1 STUB1 HSPA14 AP1G1 KATNA1 RNF6 CLIP1 FAM20C CAPN2 ZNF12 TAF5L THOC5 CD59 SERPINB1 TBL3 RNF167 COA1 IKBKG WDR55 ITPRID2 UQCC1 NPRL2 FAM114A1 RIN2 ENTPD7 ENSA ZFYVE27 ARMC8 PGGHG C2orf68 KLHL27 ANKRD33B TCERG1 PUM2 MCU ZC3H7B ZFYVE19 AGPAT3 LTBP4 SMG9 SLC25A16 WDR27 ANAPC15 PRKAA1 PPP4R3A PIK3C3 ING3 PACRGL RBM26 RAB40B SRSF6 NCAPH2 PRRC2C MACROH2A1 TIMCC PXN GIT2 ZDHHC3 ENOSF1 PKD2 AHCTF1 C1QTNF6 SLC48A1 EIF4G2 PIH1D1 CXCL8 RECK ARPC5 KARS1 KRT19 FAT1 APMAP VGLL4 SHMT2 GPRC5C SMUG1 GPR135 PTCD2 FMR1 PSMB5 WRNIP1 SNF8 MTA3 GPATCH2 NRG1 APAF1 RBM17 SMURF2 PPFIBP1 PARVA SLC20A1 AFTPH SMG6 PLK1 CDK16 TRAPPC8 GABPB1 TMEM230 KIAA1549L EXOC1 BAIAP2 EFEMP2 TPM3 TCF19 YAP1 SCAMP2 ELP6 SH3GLB1 RARB TXNRD2 TMEM43 BPTF ZGRF1 SHKBP1 TMED5 TIA1 API5 ZDHHC20 TSC2 THUMPD1 SCML1 CCT2 MIGA2 LSM8 STN1 SLC30A7 MYLK CATSPER1 TIMM50 NUDT2 GLG1 DNM1L RPE CREM SPAG1 HIKESHI CCNC RECQL5 ZFYVE21 SAMD9L KIF21A MBOAT7 RETREG2 NOL4L UBL5 CNTLN NBPF1 ODC1 CREB3L4 PEX5 MAP3K9 P3H1 OSBPL3 MCUR1 HSPA8 GIGYF2 IDH3A RAPGEF1 QKI CDC45 AGAP3 KIF23 SYTL4 HNRNPD NECAB3 DLG1 BRSK1 DENND4B PCF11 PNPLA4 YJU2B TTC7A AGRN

Column: 13046_2021_2210_MOESM3_ESM.xlsx-OVERLAP_REGULATED_GENES-EXONS-Supplemental_Table_5
Caption: NEK2 expression modulates the transcriptome of TNBC cells, we knocked down its expression in MDA-MB-2**3**  Additional file 3: Supplemental Tables 3–5. Tables listing results of RNA-seq data analysis
Genes (206): PRKAR1A BCL2L11 NBPF3 TEX261 SET WASF3 EDEM1 ADAMTS6 CDV3 LTBP4 UBE2S PBX3 MRPS2 MYC ACAA1 VEGFA TOM1L1 HHIP PNPLA4 EIF4G2 ING3 PSIP1 PDSS1 EIF4H RTN4 AGL EPB41L5 STK16 NPM1 LYPD1 EDN1 RBFOX2 PCGF3 TRAPPC8 DNMT3B ADAM11 UPF3B AGPAT3 RIN1 CSNK1G3 APAF1 PER3 VGLL4 ZFAND4 FAR1 PLEKHA1 ACLY AGBL5 CD46 PHTF2 CD44 HMGB1 UBL5 PAWR MKNK2 CCRL2 STUB1 CALM3 MSRB3 PPP4R3A FUBP1 RARB ADAMTS1 PLEKHG4 ZCCHC9 PATJ RNF14 PLEKHB2 HNRNPA2B1 FXYD5 MSI2 FAM114A1 NAV2 SCML1 HDAC9 COA1 ANPEP NPRL2 UBE2D4 UAP1 ZNF267 ERCC1 CDCA7 PSTK CXXC5 PER2 SPEG SOD2 SLMAP MSL3 MBOAT7 LAMA1 APBB2 SPDL1 QKI ADGRG6 SLC31A1 CNOT9 RAB40B PTCD3 DTNB THG1L GMNN ANTXR1 SQSTM1 HOXC8 GDF11 STOML2 GNE KIAA1549L IVNS1ABP COL13A1 IL4R SLC29A1 MYD88 BRD8 KITLG REPIN1 TFAP2C GCLC INTS14 JKAMP PRDX1 DNAJC10 SERPINE1 SERP1 ZDHHC20 INHBA MPDU1 SLC6A6 MPRIP SYNE2 NAV3 FNBP1 FSD1L RETREG2 SEC24C SLC30A9 PIK3C2A ZC3H7B WDFY1 SPTAN1 RBMS3 ALCAM SERPINA1 CD58 GID8 ARL4A CDC14B SERPINB2 RRAS2 UBE2B AKNA OSBPL1A RGMB PIK3CD CNRIP1 SLC20A1 NUCLEOLIN PTPRM ANKRD33B ARPC5 MYLK ZBTB26 TXNDC16 MEAK7 ANKRD11 FEZ2 SNF8 DENND5B F3 ZCCHC2 FYN CD59 PRICKLE1 IDH3A SLC35G1 LIF SCNN1D TMEM230 AGPS RRBP1 CDC42 PSG4 PDXDC1 RAPGEF1 RPUSD3 CXCL8 DPY19L3 HEBP2 NUDT16 SPR SAMD9L PUM2 KIF5C CMTR2 COL16A1 TUBD1 RBCK1 PTK7 STK38 RHEBL1 ZCWPW1 ANXA1 TMEM156 HSP90AA1
